Paper: PMC11586048
Source: Rummagene, which extracts columns of genes from supplementary tables. Genes are given as human symbols even where the study used another organism, and not in the table's order.

Column: peerj-12-18521-s002.xlsx-qPCR_quantifications-Unnamed_12
Genes (5): FCAR S100A8 PREX1 FCGR3A S100A9

Column: peerj-12-18521-s002.xlsx-qPCR_raw_data-Target_gene
Genes (6): FCAR S100A9 GAPDH FCGR3A PREX1 S100A8
